Gene lists read by software from the paper's tables and supplementary files (Rummagene). Names were converted to human gene symbols, whatever the organism studied; row order is not kept.

Genes (2082): A2ML1, A4GALT, A4GNT, AAAS, AAMDC, AARS2, AASDH, ABAT, ABCA10, ABCA13, ABCA2, ABCA3, ABCA7, ABCA9, ABCC11, ABCC4, ABCC5, ABCC6, ABCD4, ABHD1, ABHD10, ABHD11, ABHD14A, ABHD17A, ABR, ABRA, ABT1, ABTB3, ACACA, ACACB, ACAD9, ACAN, ACAT2, ACIN1, ACO2, ACOT4, ACP5, ACSF3, ACSL1, ACTL7A, ACTL7B, ACTL8, ACTMAP, ACTN1, ACTRT2, ACVR1, ADAM11, ADAM15, ADAM21, ADAM32, ADAMTS10, ADAMTS15, ADAMTS2, ADAMTS4, ADAMTS7, ADAMTS8, ADAMTSL3, ADCK2, ADCK5, ADCY10, ADCY7, ADGRB1, ADGRD1, ADGRE1, ADGRE2, ADGRE3, ADGRG1, ADGRG4, ADGRG5, ADGRV1, ADNP2, ADORA2A, ADRB2, ADSS1, AEBP1, AEN, AFP, AGAP2, AGFG2, AGMAT, AGT, AGXT, AHNAK2, AHSG, AIF1L, AIP, AJAP1, AJUBA, AKAP11, AKAP12, AKAP13, AKAP5, AKAP6, AKNA, ALDH16A1, ALDH3A1, ALDH3B2, ALDH4A1, ALMS1, ALOX15B, ALPK2, ALPK3, ALPP, ALS2CL, AMACR, AMH, AMPD2, ANAPC2, ANK1, ANK2, ANKK1, ANKLE2, ANKMY1, ANKRD12, ANKRD18B, ANKRD27, ANKRD31, ANKRD33, ANKRD35, ANKRD52, ANKRD6, ANKS1B, ANLN, ANO1, ANO7, ANXA9, APBA3, APBB3, APC, APIP, APOBEC1, APOBEC3H, APOBR, APOC3, APOL5, AQP7, ARAP1, ARAP3, ARFGAP3, ARFGEF3, ARFRP1, ARHGAP17, ARHGAP24, ARHGAP26, ARHGAP30, ARHGAP39, ARHGEF10, ARHGEF10L, ARHGEF11, ARHGEF16, ARHGEF19, ARHGEF3, ARHGEF37, ARID3B, ARL10, ARL14, ARL5C, ARMC5, ARPC1B, ARPC2, ARSD, ARSH, ARSL, ART5, ARVCF, ASAP2, ASB6, ASNSD1, ASPRV1, ASTL, ASTN1, ASTN2, ATF7IP, ATF7IP2, ATG2B, ATMIN, ATOH1, ATOSB, ATP10A, ATP12A, ATP13A2, ATP2A3, ATP2B1, ATP6V0A2, ATP6V0B, ATP6V1B1, ATP8B2, ATXN1L, AURKC, AXIN1, AXL, AZU1, B3GLCT, B3GNT8, B4GALNT4, B4GALT3, BABAM1, BAG3, BAK1, BANP, BBOF1, BBS4, BCAM, BCL11A, BCL11B, BCL2A1, BCL2L13, BCOR, BCR, BDP1, BEGAIN, BEND5, BEST1, BIRC5, BLK, BLNK, BOC, BPI, BPIFB4, BRDT, BRICD5, BSG, BSND, BST2, BTBD8, C10orf62, C10orf67, C10orf71, C12orf43, C17orf107, C17orf58, C19orf73, C1QA, C1QC, C1orf159, C1orf174, C20orf96, C21orf58, C22orf42, C2CD2, C3, C3orf18, C4orf33, C4orf50, C5AR1, C5orf47, C6orf141, C7orf57, C8orf48, CA14, CA6, CABLES2, CACNA1A, CACNA1C, CACNA1D, CACNA1E, CACNA1G, CACNA1H, CACNA1S, CACNB3, CADM3, CALCA, CALML5, CAMKK2, CAND2, CAPN14, CARD10, CARD9, CARS2, CASP10, CASQ2, CASZ1, CATSPER1, CBR1, CBR3, CBX8, CCDC110, CCDC116, CCDC124, CCDC136, CCDC154, CCDC157, CCDC170, CCDC171, CCDC18, CCDC183, CCDC30, CCDC33, CCDC40, CCDC51, CCDC57, CCDC61, CCDC66, CCDC88B, CCDC88C, CCDC9, CCDC91, CCKAR, CCL25, CCM2, CCNT2, CCP110, CCT5, CCT6B, CCT8L2, CD151, CD2, CD276, CD300E, CD300LG, CD33, CD82, CD93, CDC123, CDC27, CDC42BPG, CDCP1, CDCP2, CDH15, CDH24, CDH3, CDH4, CDHR1, CDHR2, CDHR4, CDHR5, CDK13, CDK5RAP1, CDT1, CEACAM18, CELA3A, CELF4, CELSR1, CELSR2, CEMIP, CENPF, CEP126, CEP128, CEP164, CEP170B, CEP250, CEP295, CEP350, CEP55, CEP72, CEP85, CERCAM, CERS3, CFAP46, CFAP69, CFHR3, CFHR5, CFTR, CHAF1A, CHAT, CHD1, CHGA, CHGB, CHID1, CHRNA4, CHRNB1, CIBAR2, CIDEA, CIITA, CIMIP2C, CIMIP6, CINP, CITED1, CKB, CLDN10, CLDN24, CLEC10A, CLEC1A, CLEC3B, CLEC6A, CLIP1, CLMP, CLPTM1, CMKLR2, CNNM2, CNOT6, CNPPD1, CNR2, CNTLN, CNTRL, COL15A1, COL17A1, COL18A1, COL20A1, COL24A1, COL26A1, COL27A1, COL2A1, COL4A2, COL5A3, COL6A2, COL6A3, COL6A5, COL7A1, COL9A3, CORO1A, CORT, CPA4, CPAMD8, CPEB3, CPOX, CPPED1, CPSF4, CPSF7, CPXCR1, CPXM2, CRACD, CRB2, CRISPLD2, CRNKL1, CROCC, CRTAM, CRYBB3, CRYBG3, CRYGB, CSF1, CSF3, CSPG4, CSRNP1, CST2, CST3, CSTPP1, CTBP2, CTC1, CTDSP1, CTSH, CTU2, CUEDC1, CUL9, CUX1, CUX2, CWH43, CXCL16, CXXC1, CXorf58, CYBA, CYBC1, CYBRD1, CYP20A1, CYP2D7, CYP2J2, CYSLTR1, CYTH3, DAAM1, DACT2, DAP, DAW1, DCANP1, DCBLD2, DCHS2, DCSTAMP, DDB2, DDI1, DDX51, DDX60L, DENND1A, DENND1C, DENND2B, DENND4C, DEPDC5, DEPTOR, DEUP1, DGCR6, DGCR6L, DGLUCY, DHCR7, DHX37, DHX57, DIDO1, DIP2C, DISP3, DKC1, DLC1, DLGAP2, DMGDH, DMKN, DMRTB1, DMXL2, DNAAF4, DNAAF5, DNAH11, DNAH12, DNAH14, DNAH17, DNAH3, DNAI2, DNAI7, DNAJB5, DNAJC25, DNAJC30, DNAJC6, DNHD1, DNM1, DNMT1, DOC2B, DOCK1, DOCK5, DOCK6, DOP1B, DPP7, DPYSL4, DRAXIN, DRC2, DRC4, DSEL, DSG4, DSP, DSPP, DST, DTL, DTX3L, DUSP5, DYNC2H1, DYNC2I1, DYNC2I2, DYSF, EBF2, EBLN2, ECHDC3, EDA2R, EDAR, EDDM3A, EDN1, EEF1D, EEIG1, EFCAB13, EFCC1, EFR3B, EHD1, EHD2, EIF1AX, EIF2AK4, EIF4G1, EIF5B, ELF3, ELFN2, ELSPBP1, EN2, ENOSF1, ENPP3, ENPP7, ENTR1, ENTREP2, EP400, EPB41L1, EPB41L4B, EPCAM, EPHA1, EPHA2, EPHB2, EPHB4, EPPK1, EPX, ERCC5, ERI2, ERN1, ESYT2, ETAA1, ETNK2, ETV7, EVC, EVC2, EVPL, EXD1, EXD3, EXO1, EXOC3, EXOC3L1, EXOC3L2, EXOC4, EXOSC2, F10, F2, F2RL1, FA2H, FAAP100, FAAP24, FABP6, FAH, FAM13B, FAM151A, FAM161B, FAM181A, FAM186B, FAM187B, FAM193B, FAM20A, FANCE, FANCI, FARP2, FASN, FASTKD5, FAT2, FAT3, FAT4, FBLIM1, FBLN2, FBN3, FBRSL1, FBXO16, FBXO44, FCAR, FCGBP, FCHO1, FCMR, FCRLA, FERMT1, FETUB, FGD2, FGD3, FGF18, FGF21, FGFBP2, FGFR3, FHAD1, FHOD3, FIP1L1, FIRRM, FKTN, FLRT1, FLT3LG, FLT4, FMN2, FN3K, FNDC1, FNDC11, FOXA1, FOXD4, FOXRED2, FREM2, FREM3, FRMD1, FRMD6, FRRS1, FRS2, FSD1, FSIP2, FSTL4, FUT3, FUT7, FZD5, GAA, GABRD, GAK, GALNT17, GALNT18, GALNT8, GALR1, GAREM2, GARIN1A, GARIN4, GARIN5B, GARRE1, GASK1A, GATA2, GATA5, GATD1, GATD3, GBF1, GCDH, GCN1, GDF15, GDPD4, GEMIN4, GEMIN5, GFER, GFM1, GGA2, GGCT, GHSR, GIMAP2, GIMAP6, GJA3, GJB7, GJD2, GLB1, GLB1L3, GLI1, GLI2, GLI3, GLIS1, GLRA2, GLYR1, GMEB2, GNG11, GNG8, GNLY, GOLGA4, GOLGA5, GOSR2, GOT2, GP1BA, GP6, GPATCH1, GPER1, GPLD1, GPR108, GPR142, GPR146, GPR149, GPR162, GPR173, GPR19, GPR37, GPR85, GPRIN2, GPS1, GPSM1, GRAMD4, GREB1, GRID2IP, GRIK4, GRIN1, GRK4, GRM6, GRM7, GSAP, GSDMA, GSE1, GSTZ1, GSX2, GTPBP3, GUCA1A, GUCA1B, GUCY1A1, GUCY2D, GUK1, GYG2, GZMA, H6PD, HABP2, HACL2, HAGH, HAP1, HAPLN3, HAS3, HCFC1, HCN4, HDAC10, HEG1, HELB, HEMK2, HEXA, HHAT, HHIPL2, HIBCH, HID1, HIF3A, HINFP, HIP1R, HIVEP3, HK1, HK3, HLA-DQB1, HMBS, HMGCL, HMGN4, HMMR, HNF1A, HNRNPF, HNRNPM, HOXA7, HOXA9, HOXB3, HOXD12, HPCAL4, HPS1, HS3ST1, HS3ST6, HSBP1L1, HSD3B1, HSP90AB1, HSPB3, HSPB7, HSPG2, HTR1A, HYKK, IBSP, IBTK, ICAM1, ICAM3, ICE1, IDI2, IFIT2, IFNK, IFNL2, IFT74, IGDCC4, IGFN1, IGHMBP2, IGSF10, IGSF5, IGSF9B, IHO1, IKBKE, IL16, IL17RC, IL17RE, IL1RN, INMT, INPP4A, INPP5A, INPP5E, INPP5J, INS-IGF2, INSL4, INSYN1, INTS1, INTS6L, INTS9, INVS, IPO7, IQCN, IQGAP2, IQGAP3, IRAG1, IRAK2, IRF2BP1, IRF7, ISG15, ISG20, ISL1, ITGA11, ITGA4, ITGA9, ITGAX, ITGB2, ITM2C, ITPR3, ITPRID1, ITPRIPL1, IYD, IZUMO2, JAG1, JARID2, JMJD7-PLA2G4B, KANK1, KANK4, KATNAL2, KATNB1, KATNIP, KCNE4, KCNF1, KCNH3, KCNJ12, KCNJ2, KCNK15, KCNN3, KCNV2, KCTD20, KDELR2, KDM2B, KDM4B, KDM4C, KDM5B, KHDC3L, KHDRBS2, KHK, KIAA0586, KIAA1328, KIAA1614, KIAA1671, KIAA1755, KIF19, KIF1A, KIF20B, KIF22, KIF25, KIF2B, KIF2C, KIF3C, KIF7, KIFBP, KIRREL3, KLF16, KLF17, KLHDC7A, KLHL17, KLHL25, KLHL29, KLHL33, KLHL7, KLK10, KLK14, KLK7, KLK9, KNL1, KPNA7, KPTN, KRABD3, KREMEN1, KRI1, KRT12, KRT19, KRT2, KRT32, KRT35, KRT36, KRT38, KRT5, KRT83, KRT84, KRTAP1-4, KRTAP24-1, KRTAP5-10, KRTAP5-4, KSR1, KSR2, KXD1, KY, KYNU, L1TD1, L3MBTL3, LAMA2, LAMA3, LAMA5, LAMB2, LAMB4, LAMC3, LAMP5, LARGE1, LATS2, LBX2, LCN12, LCN15, LDLR, LDLRAP1, LEPROTL1, LGALS3, LGMN, LGR6, LHB, LHPP, LIAT1, LILRA4, LIMK2, LINS1, LITAF, LMAN1L, LMBR1, LMF2, LMNA, LMO2, LMO7, LMTK1, LMTK2, LMX1B, LONP1, LOXL2, LPAR2, LRFN2, LRP1, LRP2, LRP3, LRP5, LRP8, LRR1, LRRC27, LRRC43, LRRC52, LRRC56, LRRIQ1, LRRK1, LRRN1, LRRN2, LRRN4, LRTM3, LSG1, LSR, LTBP4, LTF, LTK, LXN, LY6D, LY96, LYNX1, LYPD2, LYPD5, MAB21L4, MACF1, MAF1, MAG, MAGEA10, MAGEA4, MAGEF1, MAMDC4, MAML2, MAML3, MAMLD1, MAN1A1, MAN2B2, MAP1A, MAP1B, MAP1LC3B2, MAP2K2, MAP3K19, MAP3K4, MAPK11, MAPK15, MAPK8IP3, MARCHF2, MARCHF4, MARCHF7, MARVELD3, MAT1A, MATCAP1, MBL2, MBOAT1, MBTPS1, MCC, MCHR1, MCM3AP, MCM5, MCMBP, MCOLN2, MDGA1, MDN1, MED12, MEFV, MEGF11, MEGF6, MELK, MEN1, MEP1A, MEPCE, METTL4, MFSD6L, MGAM, MGAT1, MGAT5B, MGME1, MIA2, MIA3, MIB2, MICAL2, MIDEAS, MINDY1, MINK1, MLKL, MLST8, MMRN2, MMS19, MOB3C, MOCOS, MOCS3, MPHOSPH8, MPP2, MPP3, MPPE1, MPPED1, MPRIP, MRC2, MRGPRX2, MRM3, MROH6, MROH7, MRPL23, MRPL28, MRPL9, MRPS10, MRPS9, MS4A14, MS4A15, MSANTD3, MST1R, MT4, MTCL1, MTG2, MTHFD1, MTMR4, MTOR, MTRF1L, MTRR, MUC16, MUC2, MUC20, MUC4, MUC5B, MVD, MYBPC2, MYF5, MYH13, MYH14, MYH3, MYH7, MYH7B, MYH9, MYLK2, MYMK, MYO16, MYO18A, MYO18B, MYO1C, MYO9B, MYOM2, MYOM3, MYOZ3, MYPN, MYRF, MYRIP, MYT1L, N4BP3, NAA38, NAA60, NACAD, NAGLU, NAGPA, NAP1L5, NAPRT, NARF, NASP, NAT2, NAV2, NAV3, NAXE, NBEAL2, NCAN, NCAPD2, NCOR2, NCR1, NDC80, NDEL1, NEB, NECAB3, NEFM, NEO1, NEUROG2, NFKB2, NHERF4, NIBAN1, NIBAN2, NIBAN3, NID2, NIPAL4, NISCH, NKAIN4, NKTR, NLRC4, NLRC5, NLRP12, NLRP13, NLRP2, NLRP3, NLRP4, NLRP5, NLRP6, NLRP7, NLRP8, NLRP9, NLRX1, NMRAL1, NMT1, NOA1, NOBOX, NOC2L, NOD1, NOD2, NOLC1, NOP14, NOP53, NOP56, NOS2, NPC1, NPC1L1, NPHS1, NPHS2, NPTX1, NPY, NR1H3, NR1I2, NRCAM, NRK, NRP2, NSD1, NSUN4, NTRK2, NUAK2, NUB1, NUDCD3, NUDT16, NUDT22, NUFIP1, NUMA1, NUP153, NUP155, NUP160, NUP210, NUP214, NWD1, NYAP1, OAS1, OAS3, OASL, OBSCN, OBSL1, OCA2, ODF1, ODF2, ODF4, OGFOD2, OLFM1, OLFM2, OPLAH, OPN4, OPRD1, OPTN, OR10A6, OR10G3, OR10S1, OR10X1, OR11L1, OR13G1, OR13H1, OR14A16, OR1B1, OR1C1, OR1I1, OR1L8, OR1M1, OR1N1, OR2AE1, OR2B11, OR2C1, OR2D2, OR2K2, OR2Y1, OR4A5, OR4C11, OR4C16, OR4K1, OR4K2, OR4X1, OR51B2, OR51B5, OR51F1, OR51I1, OR51V1, OR52B4, OR52E2, OR52R1, OR56A4, OR5AS1, OR5B17, OR5B2, OR5B3, OR5F1, OR5I1, OR5M10, OR5M3, OR5T1, OR5W2, OR6C70, OR6K6, OR6N1, OR6P1, OR6S1, OR7A17, OR7G1, OR7G3, OR8B4, OR8D1, OR8U3, OSBP2, OSCAR, OTOP1, OTOP3, OTUD6B, OVGP1, OXA1L, OXER1, P2RY13, P2RY2, PAG1, PALD1, PAPOLB, PAQR9, PARP10, PARP4, PARVA, PARVG, PASD1, PASK, PATL2, PATZ1, PAX2, PAXIP1, PBXIP1, PCARE, PCDH1, PCDH12, PCDHAC1, PCDHB16, PCDHB5, PCDHB6, PCDHB8, PCDHGA8, PCDHGB4, PCDHGC3, PCDHGC4, PCK2, PCNT, PCNX1, PCSK6, PCSK7, PCTP, PDE2A, PDE6A, PDE6C, PDHA1, PDIA2, PDK2, PDLIM4, PDZD2, PDZRN4, PELO, PER1, PEX10, PEX11G, PFAS, PFKP, PGAM5, PGAP6, PGBD3, PGLS, PGLYRP2, PGM5, PHACTR4, PHC1, PHETA2, PHF19, PHKG1, PHRF1, PHTF2, PHYHIP, PIDD1, PIEZO1, PIEZO2, PIGB, PIGC, PIGF, PIGZ, PIH1D1, PIK3R2, PIKFYVE, PILRB, PIM3, PIP4K2B, PITPNM1, PITRM1, PKD1, PKD1L2, PKMYT1, PKNOX1, PLA2G4D, PLA2G6, PLAT, PLCB3, PLCD3, PLEC, PLEKHA5, PLEKHG1, PLEKHG2, PLEKHG6, PLEKHH1, PLEKHH2, PLIN1, PLIN3, PLIN4, PLK2, PLOD2, PLSCR3, PLXNA1, PLXNA4, PLXNB1, PLXNB2, PLXNB3, PLXNC1, PLXND1, PML, PMS2, PNLIPRP3, PNMA8A, PNN, PNO1, POLD1, POLE, POLH, POLQ, POLR1E, POLR2E, POLR3B, POLRMT, POR, POU6F2, PPARGC1B, PPFIA1, PPFIA3, PPFIA4, PPFIBP2, PPP1R14B, PPP1R21, PPP1R26, PPP1R36, PPP1R3A, PPP6R2, PPRC1, PRAME, PRF1, PRG2, PRICKLE2, PRICKLE4, PRKCB, PRKCG, PRMT2IP, PRNP, PROC, PRODH, PROKR2, PROZ, PRPF8, PRPH2, PRR23A, PRR5L, PRRC2B, PRSS36, PRSS38, PRUNE2, PSAPL1, PSAT1, PSCA, PSEN2, PSMA4, PSMC6, PSMD13, PSMD5, PSPH, PTCH2, PTCHD3, PTGDS, PTGES2, PTH2R, PTPN21, PTPN23, PTPN5, PTPRF, PTPRN2, PTPRU, PTX4, PUDP, PVRIG, PXK, PXN, PXYLP1, PYROXD1, PYY, QRFP, QSOX1, QSOX2, R3HCC1, R3HCC1L, RAB11FIP3, RAB38, RABEP1, RABL6, RAD21L1, RAD50, RADIL, RAI1, RAPGEF1, RAPGEF3, RARA, RASL12, RAVER1, RBBP6, RBM19, RBM27, RBM28, RBM33, RBM47, RBM48, RBMS2, RBMXL3, RCBTB1, RECK, REM1, RESF1, REST, RFWD3, RFX5, RFX8, RGMA, RGS3, RHBDF2, RHPN2, RIBC2, RIC8A, RIF1, RILPL1, RIPK4, RMI1, RNASET2, RNF213, RNF40, RNH1, ROR1, ROR2, RP1L1, RPGRIP1, RPH3AL, RPP38, RPS16, RPS2, RPS20, RPS26, RPS4X, RPS5, RPS6, RPS6KA2, RPS6KC1, RRAS, RREB1, RRM1, RRP12, RRP7A, RTL1, RTL4, RTL8B, RTP2, RTP4, RUFY1, RUFY4, RYR1, RYR3, S100Z, SACK1F, SACK1H, SACS, SALL2, SALL4, SAMD15, SAMD5, SARDH, SARM1, SART1, SAXO4, SBK2, SBNO2, SCAP, SCARF1, SCN10A, SCNN1B, SCRIB, SCRN2, SDCCAG8, SDHA, SDHB, SDK1, SDK2, SDR39U1, SEC14L1, SEC14L4, SEC14L6, SEC16A, SEMA4B, SEMA5A, SEMA6C, SEMA7A, SERPINA4, SERPINA7, SERPINB2, SERPINB7, SERPINB8, SERPINB9, SERPINF1, SERPING1, SETD1B, SETDB2, SF3B2, SFI1, SFXN4, SGCZ, SGO2, SH2D2A, SH2D3C, SH3BP2, SH3BP4, SH3RF2, SH3TC1, SH3TC2, SHD, SHISAL1, SHMT1, SHROOM3, SIGIRR, SIGLEC11, SIGLEC16, SIM2, SIRAL2, SIRT7, SIX6, SKIL, SLC12A5, SLC12A7, SLC12A8, SLC13A3, SLC13A4, SLC15A3, SLC15A4, SLC16A13, SLC16A3, SLC16A5, SLC17A9, SLC18A3, SLC19A1, SLC1A7, SLC22A12, SLC22A15, SLC22A16, SLC22A7, SLC25A19, SLC25A5, SLC27A4, SLC28A1, SLC2A1, SLC2A4, SLC30A9, SLC34A3, SLC35C1, SLC35G2, SLC35G6, SLC38A10, SLC38A12, SLC38A2, SLC38A8, SLC39A12, SLC39A13, SLC39A4, SLC41A3, SLC45A4, SLC46A2, SLC4A3, SLC52A3, SLC5A11, SLC5A6, SLC7A10, SLC7A3, SLC7A7, SLC9A4, SLCO1C1, SLCO2A1, SLCO2B1, SLCO4A1, SLFNL1, SLIT1, SLIT3, SLK, SLX9, SMARCAL1, SMC4, SMG6, SMG8, SMIM29, SMOX, SMR3B, SMTN, SMTNL1, SMYD4, SNAI3, SNAP47, SNAPC4, SNED1, SNN, SNX19, SNX8, SOCS6, SOHLH1, SOX21, SP2, SPAG1, SPATA2, SPATA20, SPATA31E1, SPECC1, SPESP1, SPG7, SPHK2, SPMIP8, SPRYD4, SPTA1, SPTAN1, SPTB, SPTBN4, SPTBN5, SQSTM1, SRARP, SRP72, SRRM2, SRRM4, SRRT, SSC5D, SSH1, SSTR5, ST14, ST6GAL2, ST8SIA4, STAB2, STAP2, STARD13, STK10, STK17A, STK31, STPG3, STXBP2, SULT2B1, SUMF1, SUN1, SUPT6H, SUPT7L, SUSD5, SV2C, SVEP1, SVIL, SWAP70, SYK, SYNE1, SYNE2, SYNE3, SYNE4, SYNGR4, SYNM, SYT15, SYT3, SYT8, SYTL1, SYTL3, SYVN1, TACC2, TACC3, TAF1B, TAF1C, TAF3, TAF4B, TAGLN, TAL1, TAMM41, TANC1, TAS2R42, TAS2R8, TASL, TASOR, TASOR2, TBC1D1, TBC1D25, TBC1D8, TBCD, TBX4, TCAP, TCF20, TECTA, TEDC1, TEKT3, TELO2, TENT5D, TES, TFB1M, TFEB, TFIP11, TGFBR3, TGFBRAP1, TGM5, TGM6, TH, THAP4, THEMIS2, THRAP3, THSD7B, THUMPD3, TIAM2, TIGD1, TIMELESS, TIRAP, TJAP1, TJP2, TKFC, TLDC2, TLE6, TLR3, TMA16, TMC3, TMC6, TMC8, TMCO4, TMCO6, TMED10, TMED2, TMED4, TMEM101, TMEM108, TMEM119, TMEM128, TMEM132A, TMEM132D, TMEM143, TMEM177, TMEM181, TMEM184A, TMEM198, TMEM25, TMEM270, TMEM38B, TMEM44, TMEM61, TMEM94, TMIGD2, TMPRSS13, TMPRSS3, TMPRSS5, TMPRSS6, TMPRSS9, TNFAIP3, TNFRSF10D, TNFRSF11A, TNFRSF13B, TNFRSF17, TNFRSF19, TNFRSF1A, TNFRSF1B, TNFSF12, TNFSF14, TNFSF15, TNK1, TNKS, TNN, TOB1, TOGARAM2, TOP1MT, TOP6BL, TOPAZ1, TOR2A, TOR3A, TP53BP1, TP73, TPD52L3, TPO, TPPP, TRAF7, TRAFD1, TRAK1, TRAP1, TRAPPC9, TRARG1, TRDN, TREX1, TRH, TRIM2, TRIM22, TRIM3, TRIM34, TRIM51, TRIM56, TRIM66, TRIM69, TRIOBP, TRIP10, TRIT1, TRMO, TRNAU1AP, TRPC6, TRPM4, TRPM5, TRPV1, TRRAP, TSC2, TSC22D1, TSEN15, TSPAN32, TSSC4, TTC39A, TTF2, TTI2, TTLL3, TTLL4, TTLL8, TTLL9, TTN, TTYH2, TUBGCP3, TULP1, TULP2, TXNDC15, TXNDC2, TXNRD2, TYK2, TYW2, UAP1L1, UBA2, UBASH3A, UBQLN3, UBR4, UBR7, UCK1, UCMA, UCN3, UFSP1, UHRF1, ULK1, ULK2, ULK3, ULK4, UMODL1, UNC13A, UNC13D, UPK3A, URB1, URGCP, USE1, USH1G, USHBP1, USO1, USP10, USP17L2, USP2, USP20, USP26, USP29, USP31, USP40, USP44, USP45, USP48, USP49, USP53, VASH2, VCAN, VEZT, VMA12, VNN1, VPS18, VPS50, VPS9D1, VSIG10L, VTN, VWA3B, VWA5B1, VWF, WDFY4, WDR1, WDR25, WDR36, WDR38, WDR43, WDR62, WDR81, WDR87, WDR93, WFDC1, WHRN, WIPF1, WNK1, WNK2, WRAP73, WWC1, WWP2, XIRP1, XIRP2, XKR9, XPC, XRCC1, XRCC6, YEATS4, YIF1B, ZACN, ZAN, ZBED4, ZBTB38, ZBTB40, ZBTB49, ZBTB7B, ZC3H12D, ZC3H3, ZC3H7B, ZC3HAV1, ZCCHC14, ZEB1, ZFAND5, ZFHX3, ZFP36L2, ZFP41, ZFP62, ZFP91, ZFPM1, ZFR2, ZFYVE16, ZFYVE26, ZFYVE28, ZHX2, ZMYM1, ZMYM5, ZNF10, ZNF100, ZNF107, ZNF133, ZNF138, ZNF142, ZNF143, ZNF16, ZNF177, ZNF181, ZNF185, ZNF205, ZNF208, ZNF214, ZNF227, ZNF229, ZNF239, ZNF280A, ZNF292, ZNF319, ZNF333, ZNF358, ZNF382, ZNF384, ZNF397, ZNF407, ZNF41, ZNF423, ZNF454, ZNF469, ZNF480, ZNF487, ZNF497, ZNF500, ZNF507, ZNF530, ZNF534, ZNF536, ZNF543, ZNF567, ZNF568, ZNF57, ZNF574, ZNF579, ZNF597, ZNF598, ZNF606, ZNF623, ZNF626, ZNF639, ZNF646, ZNF667, ZNF668, ZNF671, ZNF681, ZNF687, ZNF695, ZNF7, ZNF701, ZNF71, ZNF713, ZNF716, ZNF730, ZNF737, ZNF74, ZNF778, ZNF804A, ZNF831, ZNF835, ZNF860, ZNF862, ZNF880, ZNF92, ZNHIT2, ZNRF4, ZP3, ZSCAN5C, ZXDC, ZZEF1
Column: pone.0101412.s007.xls-Spleen-Unnamed_3
Caption: at a depth of 20 reads per SNV (all these SNVs are supplied in **file S1**)  Tables containing all tissue-specific SNVs from individual C.(XLS)  Click here for additional data file

Paper: PMC4077829 (part 13 of 15)
